Paper: PMC5123897 (part 2 of 4)
Gene lists read by software from the paper's tables and supplementary files (Rummagene). Names were converted to human gene symbols, whatever the organism studied; row order is not kept.

Column: mmc3.xlsx-Prioritized_genes-Table_S3_Candidate_genes_prioritized_on_the_basis_of_GWAS_and_PCHi-C_data; mmc3.xlsx-Known_candidate_AI_genes-Unnamed_1; mmc3.xlsx-Genes_in_known_AI_DSRs-Unnamed_1
Caption: eight autoimmune diseases, eight blood cell traits, and nine metabolic and six other traits (**Table S3**)  Table S3. Candidate Genes Prioritized on the Basis of GWAS and PCHi-C Data, Related to Figure 6Tab 1: prioritized genes. Tab 2: raw gene scores. Tab 3: known candidate autoimmune (AI) genes. Tab 4: genes in known AI disease susceptibility regions (DSRs). Tab 5: prioritized genes showing differential expression in inflammatory bowel disease. Tab 6: topscoring SNPs and HindIII fragments for COGS-prioritized genes
Genes (2470): KAT8 SUSD3 CHTF8 TOP1 SPART HOXA9 COPZ1 SMIM23 TGOLN2 ATP1A1 PLOD1 USP29 GOLPH3 FGF18 TMEM203 TRMO ZNF283 CIMAP1B ANKRD1 ATN1 G6PC2 PINX1 GDF5 NABP2 INSM1 DAB2 GFAP DOK3 ARHGAP18 DDX41 MED11 NYNRIN PKM NSRP1 STX1A PNO1 MSI2 NRBP2 PFDN5 TAOK1 ZBTB49 ACSS1 ENTPD2 IFT80 ANKRA2 CEACAM21 STAM SLC6A3 ZNF10 PTGES3 RNPEPL1 SLC30A8 ZFYVE28 ATXN7L2 FRRS1L BCL2L12 TOMM6 OR2T11 ACSL1 DGKA USP7 PGP TMEM175 LRIG1 CLK2 PANK4 MATN1 AGTRAP ABCC4 PADI3 GEN1 SCNN1A FPR1 VRK3 KCNMA1 RASSF2 LSM14A CRIM1 UMAD1 JAK1 NRIP1 ALS2 PIM3 ACADM MKX ICAM1 ADAM9 MYG1 ZNF428 NOG HKDC1 GINS4 MFAP3 PYM1 FAM114A2 PROX1 SUPT7L RABGGTB PIGK SDK1 RPS6KA4 MAPK13 MSL2 SF3B1 GPR146 SLC12A3 URB2 SLC25A42 CEBPB MGAT5 TRAF7 LPAR1 ZNF669 OR2T4 LUC7L CSGALNACT1 PRSS36 TENT4B FOSB MROH2A RARA PRSS53 TRIB1 SLC25A37 NTSR1 RAC3 CEP43 CDC42EP2 NEIL2 DHX29 CENPF ARSG KHNYN ZBTB25 RASGRP2 NAB2 CCL7 DCPH1 CHCHD7 KIF1A KDM8 SOX4 MAP2K5 HMMR GTF3C2 ARHGAP1 ACKR5 HOXA11 SLC7A8 RHBDD2 INHBE LRRC23 RBM38 NR3C2 OGFOD3 EXOG NPFF TMEM254 R3HDM2 ARFGAP2 NUDT19 ZNF500 ATF7IP TMEM128 BAZ1B TUFM MCM3 CD55 PCSK9 CHLSN OR2W3 SPMIP8 MMUT FLOT2 TMED7-TICAM2 COTL1 AP1G2 PCSK7 ZBTB1 SMAD3 UBE2C ZMYND15 MCIDAS CHKB HSD3B7 HEXIM2 TSPYL4 RPL23A LIX1 ERI1 C1orf105 SPRED2 F2RL1 KIAA0513 HIF1A LNX2 VIL1 BTBD2 PARN CDKN2C NEDD8-MDP1 ASPN BEND6 DOCK6 TFIP11 PHF19 CDKN1B SIRPB1 ZNF408 CNOT8 KEAP1 BHLHE40 TMBIM1 DPF2 SORT1 TRAPPC4 WDR24 LMAN2 TNPO2 UGCG MFHAS1 ADGRG5 PLEKHN1 GLUL BCLAF1 NDUFB5 TEAD1 MTAP SYTL3 CACNG4 CTSB STK36 MPDU1 FOXRED1 ZHX3 KLHL36 INAVA UGT1A3 HOXA6 SCN3A MYL4 ARHGAP45 PERM1 UBE2S DSE DEFB136 MYC ARHGAP27 HAPSTR1 MMP25 LRCH1 H1-10 TTI2 SRMS TLCD3B LBH HDDC3 CLEC9A IFFO1 PACC1 CNPY2 CSAD RNF166 CDK5R1 SLC9A2 BNIP3L NFATC1 C8G BARD1 ARTN RPS7 ARL14EP NLRC5 CASKIN1 PACSIN2 MRPS6 TIGAR LENG1 SMARCA5 C6orf62 ID1 TPI1 CAGE1 CTU1 TPRN SPATA33 RBPMS MYLIP CEACAM18 TRIM24 CYLD RAB3IL1 CHIT1 NDUFC1 LYPD3 PRDM1 CXCR2 SLC4A1AP ERBB3 YTHDF2 STK11 ACAP3 CCDC183 MAP2K2 UAP1L1 SOX6 FBXW5 CSTF1 THAP2 VNN2 PNKD SIGLEC14 BRSK1 DDX10 FUS CST6 TBX2 HIC1 TMEM237 TPST2 NFIC PHF13 IPO8 RHOD USP49 HOXA5 PIP4K2A PTPN2 PPCDC MON2 ACTR3 ASCL2 CAPN14 POC5 VAPB NFKB1 TTI1 CXCR6 CCDC174 WDR3 IQUB PTDSS2 CXCR5 DCHS1 CCNG1 DNAJC5 UAP1 SLAMF1 PRKCQ ZNF703 GAB2 CDKN2D TANGO2 ACP1 ANO1 PPT1 INTS12 ZNF142 SNRNP27 KCNN4 CA14 NFATC2IP ICAM3 FADS1 NXN SPIDR PCNX4 DRC5 CYTH1 PLB1 CPA2 IPMK TNFRSF14 NEK8 TMC6 BDH2 NUDCD2 PRSS8 ANXA6 CEP104 HOXA4 ARVCF CD3G NPL PSMD13 TMEM18 HOXB9 WWP2 PEX10 AIRIM STARD3 NEMP1 CYSRT1 SUMO4 VANGL2 RARG OXSR1 SESN3 CD3D RAB3GAP2 TRAPPC3L FES LAG3 IL10 ACAP1 MALT1 PTGS2 CEP55 PHACTR4 NPDC1 HOXA3 NDUFB9 CHURC1 NEO1 SELENOT NFE2 PROSER1 NOL8 S100A7A FYB1 HOXC13 DPT LIF FAM219B PITPNM1 CENPP MIB2 ASPRV1 NPHP4 H2AZ1 SMIM1 TNP2 SNORC CREM TUFT1 MADD CAB39 TSSK4 PLCL1 CHURC1-FNTB GAN CCAR1 ZC3H4 CBX5 PCCB STK32B ODC1 EMC8 FRS3 METTL22 VNN1 GALC LIAT1 HAUS8 SLC26A8 KRI1 LETMD1 DNASE1L3 AEBP1 EML4 APOC4 SATB2 SYT8 SECTM1 IRF1 OGFR SLC9B2 DTHD1 COX4I1 CDK12 MSH4 NKX2-3 CDC37L1 SLC16A13 RNF214 MECR BCL2L11 TOPBP1 CDC42BPG GPR19 UPK2 ETHE1 PTPRC CIMIP2A SIDT2 IL36R WASL SAMD4A F2 DNAJC1 MAU2 NCOA2 ERRFI1 BTF3 GIGYF1 MFSD6 RGS2 MAEA RPS25 GRK5 ISG20 CISD1 KLF16 LRRC26 OTUD7B SPP2 VN1R1 LYAR GBE1 SLC16A6 RFXANK RPL27A SSC5D ZNF513 ZNF32 ST7L CMIP IER2 FAM3C MTHFR PRM3 ISCU RIOK1 EDEM3 ST8SIA4 MTA3 STK33 INTS11 LTBR EHMT1 AZI2 HS3ST1 SFT2D1 ARRDC3 TMC8 MESP1 ITGA4 ATF6 CD58 SLC16A7 NGEF APOC2 CD48 INPP5E GAK ZFP36L1 TCEANC2 RMND1 FOXO1 TBL2 TAC3 UBE2D3 ZBTB39 CNTRL HBS1L TGM5 DNAAF5 DNAJB11 TNFAIP2 SOCS1 SNAPC3 PCIF1 CHRNB1 BEST1 MYH6 ANKRD33B ZNRF1 HOXA13 IGF2R ACTL6B GNAS GADD45GIP1 PRND ROPN1L SKIL RPL37 S100P CETP DYNLT1 ENKD1 ZFP69B RDH14 RHOT2 AARS2 CIDEB PRXL2B ADRA1B PLSCR5 ZNF267 DPP7 APOA5 SLIT3 MED20 TMEM201 PIP4K2B CNNM2 ARL5B FOS COLGALT2 DNMT1 PSMB6 BLK CLDN7 PLCG2 BTG2 APOA1 MARK4 SLCO4A1 IRF8 ITGB7 RBM17 MRC2 ACSL3 PPIP5K2 CCT5 CFLAR METTL1 SPATS1 CD244 DLX6 PSME3IP1 WASHC5 TTC1 CRTC3 DNASE1L2 TMEM60 PITX1 BANF1 MYB INS ITPK1 SLAMF6 PTGER4 OR14A2 CCDC57 IFT27 FAM222B ANAPC10 TIMELESS RBKS ABCB5 MAFB IFT74 PIK3CA ZEB1 CLMB GCDH ADAM12 TRIOBP AMZ1 RBM19 CLEC12A UTP4 BET1L MLF2 PVALB PYGO2 ATG12 RCSD1 IL6R CD5 ICAM5 COX7C GMNN MCPH1 PTGFRN TCTN3 PSMC3IP INCENP CHRNB2 SPP1 HHIP PRKCH MLEC STAG1 MOV10 RABGGTA SYNGR1 MFAP2 TASOR2 NDC80 CACNB2 NEK2 MAP3K1 WWTR1 RARRES2 CDK11A NCAPD2 RAVER1 STMP1 HAND1 FAAP24 TSPAN17 GSK3A IQCN TRIM45 DTX3 ENTR1 SPIB SLC35G6 SLC26A3 NOCT IRF9 PRXL2A ZNF580 PTPN22 ADAMDEC1 JMJD1C KRTAP5-5 CD19 COLEC10 STK39 CAPZB ACTL6A FST SOX7 GNS HMGA2 NUDT16L1 ARL4C CLPTM1 PLEKHA1 ATP2A1 TIMP4 CARHSP1 AGPAT2 AJM1 CEND1 MRPS11 LPP TMEM61 TWF1 CD3E ANO9 ZNF585A HTR7 EFCAB12 DHH ELMO1 SCN5A TRIM14 ZNF583 SYTL2 ESYT1 SELENBP1 POLR3B GPR61 WIPI1 ADO PRMT2IP SNX2 TBX3 NKD1 CDK4 CBLN3 SIRAL2 PIP4K2C ZNF296 HPS4 VASP PRPF6 STX1B ADAMTS16 LPIN2 SNX17 FAM53B NUAK2 JAK2 HIVEP1 SLC25A35 IDUA HMX3 GIN1 TPR PRR7 CASP8 C9 CTU2 SOCS5 RPIA SIK3 GTF2A1 RGS10 NSA2 SRPRA AP3S1 RPUSD1 POU2F1 TAB2 LMX1B TSEN34 ZPBP PLAG1 GMIP DNAJC21 POLR1F GKN2 NPC1L1 NUCLEOLIN TIPARP LONRF1 RABL6 VPS45 RAB28 ICE1 TFAM ERAL1 TBCCD1 CORO7 CGN RSPRY1 CYP27B1 PRAG1 DOT1L CD69 CTRB1 BCL9L SEC61G NCK1 PYCARD STIM2 POGZ TRAK2 FOXK2 FPR3 DUSP1 CLK1 TYK2 PADI4 INS-IGF2 NACA2 QPRT COL9A3 NEDD8 ETNK2 RNF207 SOD2 IL19 SHISA7 HINT1 ALKAL2 CSRNP1 CCDC71L DOC2A PGRMC2 EPPK1 NEMP2 DGKQ ZFC3H1 DAPK2 CSK GIP UNC119B PAGR1 TTC17 VTA1 CCDC116 MUSTN1 RPS6KB2 PAFAH1B3 GJB2 LEF1 TEAD2 PYGM MVP ANKRD13B PPIL3 SOX15 RIC8A SPN ERGIC2 LIN7C GFM2 CAMK2D WNT7B GAPDH STAT6 MORN1 TMEM160 HOXB7 MRPL13 BUB3 SAMM50 ADGRB2 CRTAM TNIP1 OR13G1 MED29 ACTRT3 PLCXD2 KLHL21 SIGLEC8 JPH4 SOCS3 NFIX SAE1 FIZ1 IKZF1 OTUD4 STPG3 SENP3 RPL28 FGF11 MRPL22 AVIL MIIP PEG3 MAX CORO7-PAM16 KRCC1 ITGB8 HSPBP1 TMEM120B UBAC1 CDCA2 SSH1 RSPH14 TRAPPC6A DHCR24 ATPSCKMT FABP6 CTDSPL DEFB135 TEDDM1 DIPK1A RBM39 PLEKHF2 SGMS1 FBH1 GTF2E2 RPRD1B UBN1 PARP10 NEURL4 SMG9 IL12A GDI2 CD6 DNAJC30 CERT1 FSD1L UBE2Q1 RTN2 GRB10 BLOC1S3 MEF2B AMBP GPS2 CDCP2 MRPL46 KLF1 GPR65 ATG4D LYRM4 ZFHX2 IRF2BP2 FBXO44 PPARG PTK6 CCND3 PAPOLG EN1 SMOX CCND2 GPR183 ASPSCR1 SLC67A1 HEATR3 TAF5L UBA5 ELL2 CCDC121 AKTIP GPR18 CIC WDR37 CCNL1 PAX2 TOE1 PPAN-P2RY11 FMOD CYB5R5 SSR3 VAMP4 JMJD8 MICOS10 SH3BP4 IL32 PLOD2 PTPN4 STAT4 CLCN7 HSD17B12 SMPD1 CEBPA NFATC4 ANKH GATA4 BPIFB1 ITIH1 MKKS DIP2B FSD2 DUSP28 PLEKHB2 PUS7L CD274 SH2D7 NFKBIE TAGLN CXCL16 TSPAN14 WDR88 CMTM5 ZNF710 LRRC45 GMPR2 MUTYH SELENON ZNF524 ZNF514 H2AC7 LPAR2 TRMT1L TMEM151B MTPN SMAD7 IFT52 DENND3 TMC4 WARS1 APOB NLRP6 IPO4 MMP23B TET2 LPIN3 ZNF345 SSH2 CSRP1 SSNA1 PHTF2 CTSH GHDC ITGAX RNF103-CHMP3 PAFAH1B2 CCDC50 LTBP1 ARAP1 BACH2 PML MYCBP2 HOXA10 MAP2K4 KIF12 GABARAPL1 GSAP MANSC1 KIAA0930 ZNF2 PGAP4 HOXC4 CDKN1C SBNO2 CDHR5 EIF2B5 ERCC4 CCDC88B FBXW2 UFM1 GAB1 FABP1 CMC1 DNAAF10 HLX SELENOS AAMP TAF10 TANK SLC5A3 FUT7 CARNMT1 DYDC1 ATP13A1 METTL4 GIGYF2 ZNF790 PCK2 CCNA1 AFF1 HS2ST1 CLEC16A SUN5 PRM2 RIC1 TNFSF13 SBF1 BCS1L BRIP1 YDJC ORC2 DDIT3 UBTF POLR3A PCNA ANK1 ANKRD13D SNX20 KBTBD2 INSL6 BRD3 PPP3R2 CNOT4 XRCC1 CDIPT H2AC4 CNEP1R1 SERP1 NECTIN2 HNRNPC TAS1R3 DGKD SKI ING4 FOXN4 PTPRK ADAM10 CHMP3 TNRC6B IRX5 TMPRSS6 STX10 BCAM FANCI USF2 SLC7A10 COL27A1 IL6ST HOOK1 TP53 L3MBTL3 CDK2AP2 ATP6V0A1 PIEZO1 PLCH2 PUSL1 AAAS PIDD1 HOXA1 FCGR2A ZBTB44 TMEM102 C17orf107 NRXN2 NENF AASDH FGF1 TRMT11 WDR90 NDOR1 SUGP1 GADD45G NGRN SLC9B1 TUBB1 ZGPAT ABCE1 ICAM4 SLC61A1 TNNI1 TEX19 KCTD9 PHTF1 FIMP1 PAN3 SHBG H3C4 IKZF3 IGF1 IGF2BP3 MKLN1 C5orf47 ZCWPW2 C1QTNF6 MYO1A PTPN18 SH2B1 HOXC12 GLRX2 KIAA2013 MRPL47 RASA1 BCL2 RNF103 NSD1 PIGR CORO2A RPA3 TAF8 WIPF2 SLC45A3 TCP11L2 BCL6 AKR1D1 ABHD15 RPS21 NLE1 ZNF646 PGBD2 ATP6V1G3 EDN1 CENPQ SLC12A7 RAB11A IRF7 SPRY2 ENTREP3 PTPRCAP FAM187B PTPN14 DAD1 AHCTF1 CPTP DCTD TTC21A LTB4R2 CXCL12 SEMA4D PPAN BABAM2 KCNJ12 FEM1C METTL3 ILF3 SAMSN1 MYBPC2 SLC44A2 TAPBPL KATNIP ERMARD IKZF2 DNLZ TGM1 TMEM68 DNAJB14 ANAPC2 KIFBP UTP15 PPL BCAT1 SURF4 ICMT SRRM5 POFUT2 FLNB INPP5D IPO9 GOT1 POP5 C15orf40 RLF FYN NRL GSPT1 ATP5F1D GPA33 LYPLAL1 SPACDR WNT16 POLK MYNN LDHA ARPC5 EVX1 CCDC106 EZH2 UBLCP1 CELSR2 HDDC2 RABEP1 ZNF575 NDUFB3 PADI2 GATAD2A TBC1D14 NUFIP2 TAGAP GABARAPL2 EIF4A1 FAM174A MDN1 C12orf57 DCAF11 OLIG3 ANKRD9 ZMYND19 IL33R RBM26 CD37 GALNT14 C6orf120 PPP6R1 CD22 PTPRJ SPC25 TMEM238 ETS1 AKR1A1 NBL1 VMO1 FOXD2 AEN CARD6 FXR2 LRCH4 VAV3 PTPN21 TP53INP1 MRGBP MAPK1 PLCD3 NAA15 RREB1 RNF208 FASN CHMP4A HAUS6 ANAPC13 RPP25 RBM22 IFITM3 XIRP1 BPIFA3 IQGAP1 CH25H PLAA PPM1N OS9 TINF2 C1QBP SLC39A5 CISD2 STAC3 OTULINL PLEKHA2 TSC22D4 IARS1 SAP30L PRICKLE4 FURIN RORA BBS9 PSD3 MRPL51 RPL13A C4orf36 MYOC MYL12B TGS1 PLEKHJ1 HAS1 KCNG3 CBX3 TM6SF2 FIGN TMEM161B ZNF581 SPTAN1 RALGPS2 LENG8 RBMS2 MEGF6 MDP1 TRIB2 BCKDK FMNL1 PINLYP PLS1 CBX8 CUEDC2 CUL2 CREB1 GDF7 DOCK10 COMMD2 ATXN7L3 EIF1B FTH1 CD40 RSL24D1 PSMD7 MPV17L2 NELFB POGLUT3 CGRRF1 RTP2 SPMIP7 NR1H3 FIGNL1 SNX27 RNF25 CAVIN1 CDK11B CCR6 TYMP GIPR SDC1 ELP5 RNF212 CALHM6 EIF2B4 EDEM1 ACADSB ADAM19 RPS12 BHLHE23 NUP50 B4GALNT4 FAM168B SSTR2 PER1 PA2G4 INTS8 MTREX BOD1 CALR MRFAP1 LCN10 NUDCD3 ZFP36L2 MYH7 FAXDC2 AGGF1 GABBR2 ATP13A2 TOMM40 DPH7 PPP3CA DEXI NEK7 ZNF774 MRPL28 IMMP1L SMUG1 IL2RA MTF1 GNAT2 BORCS8-MEF2B PDZD2 PDCD10 NSUN6 RFLNB FADS2 PPAT RNF224 UPK3A NT5C3A NOP9 TPMT EIF1AD CD27 MIGA1 WRAP53 ZNF473 MRPL37 SPECC1 RFXAP PVR ACTRT2 ZFR CYP20A1 G3BP1 HOXB13 EIF3G CADM3 TBK1 STIMATE-MUSTN1 ITK GUCA1A ZNF470 GGT6 SERPINI1 TTC34 WFIKKN2 USP37 TAF12 CHD1 PAPPA TBCK ZNF384 CPSF1 FPR2 CHSY1 SNX6 IL25 RASA2 ARMC6 UBE2U SPAG6 WRAP73 ZNF134 CMC2 FOXP4 APOE JARID2 TNFRSF11A ANXA11 DOC2B EFCAB5 PGS1 CTRB2 BLOC1S5 NAB1 TTYH3 XKR6 THNSL1 RYK RGS9BP SCRN2 CCDC102A STRADB SCARB1 VWF SP8 BRD7 HCN3 CCR7 GLCCI1 AGAP2 ZNF225 MAN1B1 CMA1 FGFRL1 CPED1 EXOC3L2 DYDC2 BCAR1 SLX4IP FADS3 NCF2 GLT1D1 POLR2E SMG6 SYCE3 PSMD5 CDC6 NUP153 TSG101 TLCD1 CEP250 PRKCA TMEM245 ARL5C ARMC5 GPN1 C16orf54 ARHGAP9 CARD19 TSC22D1 ITGA8 RBL2 ERAP2 HES7 BUD23 LMF2 RSBN1L CPNE6 PRMT1 CHRNE LYRM7 PACSIN3 PBLD ZNF783 CALM1 KLLN AOC1 PWWP2A GNPDA1 UBE2J2 LDLRAD4 FAM171A2 USP42 IGF2 IL20RA TCF7L2 RPL41 SH3PXD2B DPH5 CLEC7A GLI1 ZMYND8 WNT7A CS VPS37D C7orf33 IREB2 ILK PRKAA1 ING3 TOR4A CLCF1 SLC25A39 CLCN6 RPP30 USP36 RASGRP1 SECISBP2 KLF3 FRY ABCB10 PEX7 SIGLEC5 SLC35E2B GSTP1 HM13 TPM1 ERF ZNF576 CDCA8 FDX2 HOXB6 POPDC2 C1orf174 FNBP4 RO60 FBL MKRN2 AQP6 EXOC1 NUMB ANP32E ARSA ANKRD61 ITIH4 RGCC FCRLA TRNAU1AP LAMA5 YY1 SAP25 NOXA1 MRPL4 ISOC2 HTRA4 ZRANB2 PLAUR CD7 RASSF3 USP1 NCF4 HDAC9 SCAMP5 C16orf86 RGS14 BMP6 APOC1 MBD6 SYMPK FLT3LG NOSTRIN SLC25A33 CASP10 SS18 PCDH9 HBP1 PRDM8 AUH PREPL BATF NUP155 ZNF878 ATP2B1 GATA5 SLC11A2 SEC62 COPS7A RRBP1 ATXN1 APP TP53BP2 S1PR2 HEXIM1 NEK9 FAM234A RABEP2 HNF1A HOXC6 DCTN2 NHLRC1 OXSM ANKMY1 TNFSF12-TNFSF13 PIGC MGARP CTSG ZFAND4 PEX13 SGO2 C11orf58 VPS35L CYS1 DDX6 FGL2 GATD3 RSL1D1 TBC1D2 UBE4A FBXO24 SMC4 PDE4C KCNAB2 MYO9B OVCA2 CD79A SNRNP48 CUL1 DSP REEP3 GRB2 THTPA APOLD1 RNF31 TMED7 CDC37 ATP23 SCAF8 PTMS CREG1 TTLL6 DAO SLFN5 AIP PLD2 UTP25 STOM ZNF512B MICOS10-NBL1 RIPK3 REC8 ZZZ3 MMEL1 ATOX1 ALOXE3 POLM SIRT3 SLC2A12 AHCYL1 MIDN CABP4 SATB1 KCTD11 ZBTB4 PAM16 GTF3C1 ADRM1 IFNGR1 LYN ASPHD1 KLHDC10 RAD51B AHR TLE3 SLC26A1 TNFSF15 APOBEC4 MORN3 CREB3L2 ZNF234 ZNF350 ZPBP2 IL1R2 TIAL1 PPP1R13L ANKRD27 WNT5B CAPRIN2 SLC2A4RG COMMD9 SLC51A POLR1G ZGLP1 HELB BAZ2A HAPLN4 CEACAM19 ISYNA1 MSH3 NOP2 NCOR2 ZPR1 PSMD1 BPIFB4 IL12B RYBP IGFL4 ABCA1 MAZ PDCD1LG2 NACC1 PSME1 EOMES MXD1 PEMT GPR152 ASIC1 E4F1 IL22RA2 MFF SBF2 SLC16A11 DST MTBP GSTCD PRAC1 GPSM1 TATDN1 TNFSF12 ACVR2B PLGRKT CDK6 ACADS SEC16A TCF7 KIAA0232 THPO PFAS TNFSF8 VPS18 SPDL1 THNSL2 FOXR1 CHD8 PDE4A RNH1 PRR5L USP5 GPBAR1 CD247 SPSB2 RP1L1 EMILIN2 HYCC2 EEF1AKMT3 ZNF891 ALDH16A1 CTDSP1 HYDIN GRINA DNAJC12 INTS10 UGT1A8 SRFBP1 DPH1 MLST8 EED CKAP4 KDM1B RNASEH2B ADCY9 TSSC4 TMEM59 ZNF778 SF3A2 DCXR EMC9 CDH15 PRIM2 FCMR PLEKHO1 IDI1 TMEM52B OSBPL2 SH3BP5L LITAF NCAPH2 PPP1R37 STUB1 SLC15A4 NCK2 SMCHD1 DYNLT2 SEMA7A CYP26A1 FARSA ABCA2 ADM2 KIF22 SIRT1 BCAS1 S1PR5 BRINP1 SUGP2 WDR27 DLL4 DOCK8 KCTD17 MED7 PDE6D BORCS8 RORC GRK2 SERP2 PGGHG UBASH3B PXK RFK FAM167A MTCH2 ZNF692 CEP89 CCL20 ZNF668 CHRNA9 ZNF268 ANKS3 ITGAD SOST EIF2AK1 TAL1 IQGAP2 HEXD AP3D1 MAD2L1 IL20 BLOC1S4 CRISPLD2 PARD6A PRRT2 ZFAND6 TSPAN31 RNASET2 CKM ATP2B4 MAMDC4 TMED9 BACE1 C15orf61 FBXO2 APOH GZMB SLC25A22 SNX24 MAPK8IP2 NHLRC3 HERPUD1 CENPN PPHLN1 POU2F2 C7 MRPL33 ZBTB46 ETS2 CD2AP S100Z APH1B RSPO3 TBC1D5 NPR2 IL24 ZNF233 PPP3R1 SPINT1 DAND5 GORASP1 LTB4R ENKUR ATP5PO DCPS TMEM114 GPX4 DEDD2 VKORC1 CELF3 SPAG16 ZFYVE26 DUSP12 ADCY4 CBLL1 GLTPD2 PXN NT5C1B FOXP1 KIF5A LSM7 TMUB2 KRTAP5-6 CD68 GP2 APBB1 EPC1 SEZ6L2 NSG2 SMCO4 WASHC4 SMC6 TICAM2 GIT1 RSPH6A FOXF1 NAPA MED13L UCHL5 ACD AMHR2 NSMCE2 AP4B1 TAF4 LYPD5 HOXA2 DNMBP CHD2 ASB15 IGF2BP1 SCAMP3 TP73 SSBP4 DFFB ANXA9 CLEC12B CEBPD EFHC1 FCAMR GEMIN7 COL9A2 FFAR2 ZDHHC19 TM4SF20 STIMATE RMI2 POLD1 TNFAIP3 PARL TNNI2 NINJ2 DOCK5 SP7 PLEK TRAF1 MAN2C1 RASGEF1C BCL6B PHB2 MSMB CTSZ TMEM141 SYCE2 BAG2 FOXC2 TXNDC5 ATXN2L SRR TIRAP ACRBP IL20RB AKAP10 TAF3 MBOAT7 CDC73 PARP11 RFLNA ERAP1 RERE RPS2 CHMP1A ACBD4 CELF6 SMARCC2 SRSF11 IKZF5 INHBC TMEM86B TTC39B RPL14 TM2D3 DPRX WNK1 RPL22 CCDC171 PCSK5 USP30 ZBTB7A NABP1 PRDM16 KPNB1 REST KCNK3 CALHM4 MYL2 OPTC CNOT9 HROB PLXNB2 MRFAP1L1 UTS2B SRSF4 FNDC3B SH3YL1 ANGPTL1 LARP1 TPRG1 MAN2A2 STKLD1 POLR1D FAF2 NOA1 TBC1D30 PSMB4 WDR59 SRP72 ZC3H10 PUF60 FNTB FOXL1 ACTR2 ARRDC1 KLHDC7B ARRB2 DHFR UNC45B HERC4 PPA2 PSMC4 SLC17A7 HTR3C COXFA4L2 ODR4 TMEM134 HINT3 KCTD18 SELENOK PLTP TM9SF1 ELP4 BUD13 CBARP AGFG1 MAB21L3 AGPAT5 EXD3 RUNDC3A PHPT1 HHEX HNRNPA2B1 OPRD1 CHST6 RAB22A DUSP16 UNCX FGFR4 IRGQ SART1 RAB11B CORO6 CEP164 ARHGAP31 BRF1 MTFR2 SLC16A3 KMT5C IRS1 EHD3 MLC1 EIF2AK3 TMED10 POLR2B TRIM59 PRR19 LSM4 MAPK9 PUS10 ECE1 YIF1B PELP1 MAP1LC3B2 LBP SST USP38 VAMP1 IFITM1 HES5 SLC34A1 PLEC PMPCA TIMM21 GPAT4 FICD MPI SPATA7 ACOX2 PCGF3 CARD9 METTL21A LNPEP QKI HNRNPM BZW1 PLEKHG3 DIPK1B SAMD10 SLC35B2 RCL1 RSPH3 CORO1B LRP3 RAF1 MPC1 SSBP3 PRKAB2 ASB16 ARAP3 B4GALNT1 HOXB8 HOXB3 SMCO1 HUS1 LPAR5 RNF4 MED12L FAF1 CEP63 CYB561D1 SDR39U1 TUBB4B TMEM210 CD1C GPR162 GDPGP1 FBXO15 PRKAR1B EMG1 CABP1 TIGD3 RGL1 LIME1 DHRS7B SLC25A47 ERGIC1 CSF2RB DCLRE1B ATG16L2 CPO RNF186 ZNF740 MEAK7 CALHM5 PTPN12 CLDN23 TARBP2 PACS2 SPEF2 NAT14 HMX2 FNDC11 C2CD5 DEFB134 IL18R1 SLC25A29 PLCD1 IL2RB SUPT16H AURKA HOXC5 BORCS5 NPM2 HIF3A PGAM2 ST6GALNAC3 HNRNPH3 COX6A2 CD4 CIRBP ARPC2 KCNJ13 PPIL4 FCRLB MFN2 BRAT1 CNFN ZIM2 MED13 AMPD2 C19orf38 NIF3L1 TTF2 PHLDB2 FN1 SNAPC1 ZDHHC7 ANGPT2 CUX2 BRICD5 TP53I13 FERD3L PAF1 ZNF155 GATA3 COBLL1 PRR5 GNAI3 NEK10 SLC11A1 PDC MED24 FANCC EEF1E1 SH2B3 HNRNPA1 OLFM2 C1orf54 CKS2 OTP CHD4 DLX5 FARS2 SNAI2 IRAK4 HOXC9 BPIFA1 TM2D2 ID4 KCNJ16 AK3 CD44 CTDSP2 NRSN2 FAR2 SCO2 RAD23A CCDC170 GSN H6PD ZNF22 HOXB5 FASTKD3 OGDH SAPCD2 VILL ANKRD31 BSN MTNR1B SUOX RPS24 GLYR1 FBXL16 PRELID3B CALCB TMCO4 ESPL1 CARMIL2 ARIH1 TMEM230 CD101 RNF41 PSME2 LEKR1 MTRR SPTLC1 GARIN3 HIKESHI APH1A FDFT1 UBAC2 CCDC66 PUM2 MXD3 IRF3 IFNAR2 OR2T1 ADI1 TGFB2 USP22 PLCG1 BLM CHTF18 USP33 S1PR3 CXXC5 TENT4A SLC35G2 HPS5 LSP1 MEGF9 CCL2 CCNI FBLN2 CPZ DHRS13 TIMP3 GDAP2 TCAP ZFP90 TMEM196 ZMIZ1 POLR2A XPO6 OSR1 CDO1 ARHGEF25 PRELP RBPJ SLC34A3 ACTR8 MYO1H GP1BA SLC18B1 DKKL1 ARID5B PTEN NYAP1 PAICS PFKFB3 RPS3 IFNAR1 MINK1 PNMT SLC9A4 SLC39A13 TTC32 TRPM5 SAP18 PPP2R2A WTAP NELFCD SCARA3 LRP1 SWT1 WLS P2RY11 ZNF628 ZNF526 COPS7B ERCC6L2 ZBTB38 RHBDL1 SRRD CDS2 CEBPG SERPINH1 REL GTF2H1 AP1G1 GEMIN5 GPX2 NGLY1 BBS12 CTTNBP2NL PPM1B METTL13 LSR DNASE2 PIH1D1 MAP2K3 BYSL YOD1 WDFY4 CAMKMT TBC1D2B GPR160 MAP3K12 ZNF683 XPO7 FLI1 CSNK1G2 PSIP1 CDC42EP3 LCLAT1 RER1 HEY2 CYP24A1
